Paper: PMC10932151
Gene lists read by software from the paper's tables and supplementary files (Rummagene). Names were converted to human gene symbols, whatever the organism studied; row order is not kept.

Column: ijms-25-02956.nxml-Table_2-Gene
Genes (5): CCNA2, CCNE1, POLA1, GAPDH, CDK2
